Paper: PMC4279396
Source: Rummagene, which extracts columns of genes from supplementary tables. Genes are given as human symbols even where the study used another organism, and not in the table's order.

Column: oncotarget-05-10596-s002.xlsx-Table_S2-Table_S2_Center_for_Cancer_Genome_Discovery_OncoPanel_v2_gene_lists
Caption: histologic diagnosis of angiomatous meningioma or meningioma with angiomatous features were evaluated by aCGH (**Table S1**)
Genes (501): ACSL3, RUNX1, CARS1, SETD2, CDKN1A, PDGFC, NTRK3, MITF, TIAM1, FCRL4, PPP2R1A, CYP2C19, RAF1, KAT6A, MMP24, ROBO1, ZIC4, DDB2, PMS2, TBK1, MAP3K8, MAP3K1, CACNA1B, BRCA1, MED12, HRAS, GATA2, FGFR2, MAGI3, ZFP36L1, CDC42EP1, IL6ST, SPARC, PNRC1, EP300, ABCC2, MSN, LAMA5, CD79B, FLT1, EPHA7, MMP14, CIC, ABL1, ABI1, ANXA7, MAP3K7, SH3GL1, RIPK4, UMPS, TFRC, PIK3CA, DNMT3A, IGF1R, HSP90AB1, MYCN, ESR1, CRCT1, ALK, ADAMTSL3, PIM1, SMO, DDR2, SYNE1, RAD51B, ABCG2, FLNB, NFKBIA, SEPTIN9, STK11, PSIP1, ERBB3, ZBED2, ETV6, ACSL6, FANCB, PALB2, WT1, KDR, PDGFRA, SYK, LYN, RIPK3, TENT5C, PTPN11, PDPK1, DLC1, PKDCC, TEC, FSCB, SLC22A2, FUBP1, BUB1, KMT2C, NFKB1, PTPRD, DDIT3, ARAF, CLTC, FLT3, CYP1B1, MAML2, MCL1, TARBP2, IGF2, ZBTB16, ITK, PIK3R1, SULT1A1, HLA-A, MYCL, PTEN, STIL, CRKL, IDH1, NF2, GATA1, MTHFR, NLRP2, CHEK2, CDK4, FOXO3, ZBED4, XPO1, EWSR1, EPHA1, VTI1A, GUCY1A2, BCR, TYMS, ETV4, NSD1, CARD11, DBN1, PRKN, APC, ABCC4, JAK3, ATP8B1, KDM5C, SDHC, EPHB1, TCF7L2, DDX5, SPTAN1, AFF1, SOX2, PHF6, ETV1, MAN1B1, ATM, KRAS, CNBP, RPTOR, CDKN2A, RET, JAK1, SGK1, TERT, LCK, INPP4B, ERBB2, IDH2, CLP1, GOPC, CTNNA1, EPHA8, ADGRL2, TNFRSF14, COL1A1, ABL2, KDSR, AMER1, ERBIN, ALOX12B, SDHD, CYP3A5, MSH6, MMP2, PRF1, NF1, MUTYH, GMPS, TRIM62, FCHSD1, ERG, PRRX1, ASXL1, PRKAR1A, SMARCB1, HIF1A, AGTRAP, MAP2K1, SP3, SMARCA4, MYH1, CDK6, BCL6, IL21R, CCNL1, WRN, ERCC5, NOTCH2, SUFU, MMP26, IKZF1, MSH2, MMP8, NOTCH3, FES, BCL2, CDK8, GATA6, EPHB4, PTK2B, FH, PRKCI, CYP3A4, CDK12, MAP3K5, FLCN, GNAQ, GSTP1, CD79A, BIRC3, MYC, FHIT, NQO1, JAK2, PIK3CG, CBFB, KNL1, NPM1, UGT1A1, FANCC, HSP90AA1, MLLT11, LIFR, MET, ARID2, KMT2A, RB1, GATA3, FGFR3, RANBP2, MAPK1, CBLB, FGFR4, CYP2C8, SGK3, DDR1, FKBP9, TFDP1, AFDN, CDC73, ESR2, MRE11, EPHA4, RNF213, ERC1, CRLF2, CBLC, PATZ1, ETV5, RICTOR, ACVR1B, SMAD3, MAP2K2, TET1, DICER1, FOXL2, FANCM, BLM, FANCE, RHOH, AFAP1, CUBN, CYP2D6, GNAS, SIX4, RARA, SDHB, TNFRSF11A, VTI1B, MYH11, TTLL7, SRGAP3, AURKA, TPMT, FLT4, CCDC6, CCND3, BUB1B, CSF1R, TGFBR2, CLTCL1, BMPR1A, MDM2, TBX22, TET3, AKT1, PFAS, MAP2K4, MLH1, CRTC1, WAS, FGFR1, KEAP1, BIRC2, ATR, REL, AGTR1, SOD2, MDM4, SRC, TP73, TET2, EPHA3, DNMT1, HNF1B, ARNT, IKBKE, ESRP1, BRCA2, PAX5, MAP3K9, CEBPA, SPECC1, TRAF5, AURKC, SH2B3, NBN, FBXW7, BRIP1, SLCO1B3, SLC67A1, CBL, ERCC4, ARHGAP26, MNX1, CHEK1, BAP1, MYD88, FYN, ATIC, EPHA5, CHUK, PER1, FAS, PKHD1, SLC8A1, ASCL1, CYLD, FANCI, ABCB1, MMP27, SOCS1, TSC1, FCGR3A, MAGI1, RUNX3, PAK5, ERCC6, DOT1L, SLC19A1, PREX2, DPYD, ERCC3, BCL2L1, MAPK3, CDKN2C, MALT1, LRP2, JUN, PAFAH1B2, ERCC2, PRDM1, SEPTIN5, FOXA1, MEN1, HNF1A, TP63, CTNNB1, SEC31A, RUNX1T1, MPL, FANCF, IL7R, KIT, SBDS, RPN1, NTRK1, DDX6, AFF4, SDHAF2, PMS1, EPHB6, RABEP1, BMX, PRKDC, NRP2, SMAD2, NFE2L2, NTRK2, BRAF, SIL1, ARID1A, CAV1, CDKN1B, LMO1, ERBB4, ZNF668, AXIN2, KLF6, GATA4, TRIM24, PTCH1, MYH9, MTUS2, NRAS, MUC2, EZH2, TSHR, TOP1, SZRD1, YAP1, EXT2, ITPA, VPS50, NCKIPSD, AXIN1, TCF4, BNC2, FANCD2, CDX1, NKX2-1, ROBO2, XPA, PBRM1, TFG, HGF, PLA2G2D, HIP1, AFF3, FANCA, TPM4, CCND2, XPC, FOXO4, AURKB, CDH1, PHOX2B, TP53, PML, SF3B1, ZBED3, DAXX, ATRX, KDM6A, FBXO31, NOTCH4, GNA11, DIS3, RIPK2, FOXO1, CREBBP, FANCL, CCNE1, ZBED1, CDKN2B, MMP11, ARID5B, ADGRL3, PDGFRB, ROS1, FANCG, TRAF2, CDH2, AKT3, RIPK1, CCND1, CAMK1D, TSC2, AKT2, TNFAIP3, PPARG, NOTCH1, AR, KIAA1549, GPC3, LRP1B, SMAD4, EXT1, MMP28, VHL, MAGI2, ZMYM2, HLA-DRB1, AXL, EGFR, ACKR3

Column: oncotarget-05-10596-s002.xlsx-Table_S2-Unnamed_1
Caption: histologic diagnosis of angiomatous meningioma or meningioma with angiomatous features were evaluated by aCGH (**Table S1**)
Genes (14): ALK, RAF1, MYC, RET, TMPRSS2, KMT2A, AKT3, CCND1, EWSR1, ROS1, ERG, BRAF, BCR, EGFR

Column: oncotarget-05-10596-s002.xlsx-Table_S4-Unnamed_10
Caption: histologic diagnosis of angiomatous meningioma or meningioma with angiomatous features were evaluated by aCGH (**Table S1**)
Genes (367): MAN1B1, SLC22A2, CCND3, IL7R, XPC, MSH6, EPHA8, KIAA1549, FLT4, BCR, CTNNB1, KMT2C, RICTOR, CHEK1, SDHB, MALT1, CHEK2, FANCA, CHRNA3, CCHCR1, NOTCH3, ITPA, RIPK4, FLT3, RNF213, FSCB, KIT, MYCL, CCND1, TEC, TCF4, MAP3K9, SGK3, LYN, ZNF668, VTI1A, SETD2, PDGFC, PER1, ABCC4, TYMS, CCDC6, ERG, JAK1, THADA, HIF1A, FCRL4, BMPR1A, BLM, KEAP1, PIK3CA, DICER1, IL6ST, BUB1B, CBLC, CRTC1, CLTCL1, KDSR, DDR1, FANCG, EZH2, HIP1, ADGRL3, ALK, FGFR3, RARA, NQO1, RNASE9, PDGFRB, ATIC, CRLF2, LRP2, SH2B3, SIX4, ABCG2, SULT1A1, RET, LRP1B, IGF1R, VHL, NTRK3, PRKCI, NRP2, RABEP1, MUC1, TNFAIP3, CDC73, MAP2K2, HLA-DRB5, ITK, JAK3, AXIN2, ABL1, SDHC, CDH1, MAPK1, BUB1, ZBED2, ZBED1, SMAD3, ARAF, MTOR, ABL2, MYH9, DNMT1, TFDP1, PTCH1, LAMA1, EPHB4, GPC3, FGFR1, RNF149, PATZ1, TSC1, EXT1, DDR2, PSIP1, TCF7L2, PMS2, SMO, FCGR3A, ANXA7, ABCB1, ROS1, ZFP36L1, MLH1, FOXO4, ROBO2, JAK2, MAGI1, BIVM, IKZF1, BRCA2, PPP2R1A, ERBB4, PKHD1, PALB2, BCL6, AXIN1, NOTCH2, PTK2B, EPHA5, MAP2K4, ETV1, MAP3K7, FGFR2, EPHA7, ARHGAP26, FLT1, FLNB, ERBB3, ATRX, IDH1, EPHA1, COL1A1, ADAMTSL3, DOT1L, CREBBP, ATR, FANCL, SP3, PDGFRA, MDM4, GNA11, ERBB2, BNC2, ESR1, EP300, NF1, MUTYH, FGFR4, FANCI, CTNNA1, MAP3K1, ERCC2, CYP3A4, SMAD4, ERCC5, EGFR, DIS3, MYD88, EPHB1, EWSR1, PRKN, AKT2, TSEN2, CYP2C19, MYH1, CACNA1B, PAX5, SF3B1, CIC, SPARC, PREX2, SGK1, SIL1, BRAF, NOTCH1, KMT2A, KNL1, XPO1, PTPRD, CD79B, ETV4, ACSL6, RPN1, PLA2G2D, SLC67A1, ERCC4, AURKA, NSD1, MAGI3, MMP28, ITGA6, CCNL1, DBN1, ADGRL2, ARNT, MRE11, RPTOR, PBRM1, FAS, ARID1A, CYP3A5, MMP8, EPHB6, MMP27, SPTAN1, FANCM, BRCA1, REL, MTHFR, TMPRSS2, ATM, FBXW7, TRAF5, SMARCA4, MSH2, FHIT, HGF, MUC2, TRIM62, MTUS2, CUBN, PARG, TTLL7, HSP90AB1, TBK1, PML, CBLB, NCKIPSD, AFF3, FUBP1, SYNE1, DLC1, TP63, RB1, RAF1, DAXX, MITF, FOXO1, AXL, MEN1, ZMYM2, CNBP, CARS1, CDH2, CARD11, EPHA3, GATA3, IDH2, ERCC6, HNF1A, AFAP1, FANCE, MYC, AMER1, TET3, CSF1R, PRKDC, KDR, TP53, CHUK, ASXL1, RAD51B, ETV6, GATA6, PRDM1, WT1, GNAS, ERBIN, SH3GL1, TET1, TFRC, SYK, AFF4, HSP90AA1, PMS1, ERC1, NLRP2, ROBO1, TET2, HLA-DRB1, MAML2, PIK3R1, APC, HRAS, FOXO3, AFDN, IKBKE, FANCF, AKT1, SLC19A1, ABCC2, MSN, WRN, FANCD2, KAT6A, SBDS, SLC8A1, LAMA5, CAMK1D, KDM6A, ZNF577, ZIC4, RUNX1T1, TP73, MYH11, BRIP1, SMARCB1, IGF2, INPP4B, EPHA4, DDB2, ADH1C, MAGI2, ZDHHC6, HNF1B, RANBP2, TSHR, GMPS, EXT2, TRIM24, SEC31A, HLA-A, RIPK3, CDKN2A, CYP2D6, TSC2, MMP24, MMP2, ESR2, MMP14, WTAP, FOXA1, MET, NOTCH4, KDM5C, CDK12, FCHSD1, CCNE1, MMP26, VTI1B, SYN3, TBX22, RUNX1, CYLD
